Paper: PMC9541072
Gene lists read by software from the paper's tables and supplementary files (Rummagene). Names were converted to human gene symbols, whatever the organism studied; row order is not kept.

Column: 12864_2022_8916_MOESM1_ESM.docx-0-Gene
Caption: The diluted cattle possessed 28 homozygous coat color-related polymorphisms, and, among them, **1**  Additional file 1: Table S1. DNA polymorphisms in coat color-related genes identified by whole genome sequencing. Table S2. Number of animals used in each experiment
Genes (8): MCOLN3, ADAMTS20, DOCK7, SOX2, USP13, KRT75, LMX1A, GPNMB

Column: 12864_2022_8916_MOESM1_ESM.docx-1-Gene
Genes (7): TRPM7, MPZL3, ZIC2, MCHR1, MC1R, GGT1, PMEL

Column: 12864_2022_8916_MOESM1_ESM.docx-2-Gene
Genes (7): LYST, SMCHD1, NDP, KRT17, CASP3, GPC3, MITF

Column: 12864_2022_Article_8916.nxml--Gene
Caption: The diluted cattle possessed 28 homozygous coat color-related polymorphisms, and, among them, **1**  Coat color-related genes with diluted cattle-specific DNA polymorphisms identified by whole-genome analysisSOX2USP13LMX1ADOCK7KRT75PMELSMCHD1LYSTGPC3NDP
Genes (10): SOX2, GPC3, USP13, LMX1A, KRT75, DOCK7, SMCHD1, PMEL, LYST, NDP
